Paper: PMC11321657
Gene lists read by software from the paper's tables and supplementary files (Rummagene). Names were converted to human gene symbols, whatever the organism studied; row order is not kept.

Column: ADVS-11-2308393-s002.xlsx-pbmc_markers_sig-Unnamed_6
Genes (2242): RAD23A GLB1 ACADM PSMA6 ATP5PO TGFBI SELENOT TPP1 MICOS10 UBE2A TSPAN13 MRPL51 TOB1 TOMM22 TRIM38 PCMT1 KTN1 MAP2K3 STK17B RAB8A ERGIC1 UTRN CPVL SRP19 CD53 LMO2 PCBP2 ARFGAP3 COX4I1 LYL1 ADAM19 APP SH2D1A ALDOA ARLN SAT2 WDFY4 DNAJC15 CBX6 HIGD2A SLC12A9 NDUFAF3 POMP NMT2 COMMD10 POLR2E CIITA PIM2 ATM IL2RB CCNI KIF20B PLBD1 RAB11A PKN1 TMEM59 ABI2 HMGN1 GNG5 ADD1 CAMK4 FKBP1A GBP2 BANK1 ICAM4 TMEM258 MYL12B DBI LYAR CD302 BATF3 KCTD12 CCND3 ANAPC16 DNTTIP1 EIF2S2 LCK NOTCH2 PTPN12 MAP3K20 ITSN2 IER2 FRYL CAPZA2 GNAI2 SFT2D2 TRABD CACUL1 BLNK COX7A2 TTC17 CIAO2B SMS LGALS9 GPBAR1 ATG16L2 NPC2 ATP5MC2 OSTF1 PRDX6 SNX3 LAGE3 CST3 C1orf162 ZNF706 NDUFB4 KDELR1 NOSIP SPNS3 SATB1 CORO1C GBP1 ELF2 RBPJ OPN3 CAMTA1 TUFM CEP78 PCMTD1 P2RX5 BAG1 EZR PSMA1 PPP4C PLD3 CD72 PDXK PRKCD GBP4 GATA3 ASGR1 BLK LRRC25 SELPLG UXT HLA-DQB1 MYCBP HSPB1 HNMT CYLD MYO1G POU2AF1 IMPA2 SLC39A6 NUDT22 TOR3A SMIM19 HSPA8 TESC SMC6 RALGPS2 JUN SNRPD2 PRXL2A PRR13 IL6R TC2N SLC38A10 GNB1 CLEC4E LGALS1 CLEC12A TRMT112 DENND2D PCBD1 PRDX2 OSBPL8 NAP1L1 GRINA PLAUR CLEC4A AIF1 CTSD CTBP1 MGAT4A SLIRP ANKRD11 REPIN1 UBC SF1 BST2 HEBP1 TUBA4A OAS1 UCP2 IFI30 CAPNS1 DDOST RHOB CSGALNACT2 PDIA4 EIF4G2 MKKS RBL2 CLEC7A NME4 XCL2 CPNE3 GSTK1 CLIC1 SEL1L3 S100A12 POLR2L SH3BGRL LACTB ACOT9 SNRNP25 NIBAN3 NAPA BEX4 ACADVL GGA2 SH2D3C SPTSSA CD247 PHYKPL TAGLN2 HHEX ENY2 SMIM5 H2AC18 MXD4 DNPH1 SPG21 CYTIP EEF1D ATP5F1A PLEC PARVB UNC119 DOCK8 ZNHIT1 RSU1 OGT ATF7IP2 CAST ANP32E TMED2 ACTR2 GRN SMAP2 PNN CTSB CCL5 NUS1 ZCCHC7 NAIP TNFAIP2 WASHC4 RAB5IF FKBP2 MAPK1 LSM6 UQCRH TKT SNX27 PMVK TES ABLIM1 PMF1 PRKAR1A DAPP1 CALM1 NMI N4BP2L1 ENHO ATP1A1 HSPE1 NDUFB2 C1orf21 CLINT1 APAF1 SECTM1 ANP32B RAP1A MRPL36 RNH1 CITED2 LCP2 UBE2E2 OGFR SNRPD1 NSD3 PSMA3 SOX4 TAOK3 TSEN54 TMEM147 NCF4 ARAP1 PDIA3 VIM CERS6 CLEC2B RNASEH2B CYP46A1 LAMP2 QKI PHC3 MIF4GD CKLF CTSC TRABD2A FNIP2 ARPC1B NXF1 SCAMP2 NDUFB9 CSDE1 PPIA RBM25 COX6B1 GNG7 DNAJB9 EWSR1 IER3 PET100 FMNL1 IL32 SLC7A5 ZBTB7A CEBPD HLA-DQA1 TET2 WAC UQCRFS1 NDUFA9 LAMTOR2 ITM2B SRSF7 NUCKS1 APEX1 LIMS1 ADAP2 MMP24OS PEBP1 NAMPT SNN PPM1N CEBPB NKG7 CACNA2D3 CD37 ITM2A UBL5 SOD2 IL13RA1 TPD52 UBXN11 TXNL1 PRDX1 EMILIN2 SETD2 PLD4 HLA-DOA DPYD ACTN4 LAMP5 PLAAT4 COXFA4 PIM3 AQP3 CNOT7 SNX10 INPP4B SSR1 HIF1A TXN2 SYNGR2 ASPH ATP6V0B HNRNPM CD52 C9orf72 MSRB1 JCHAIN ODC1 ZNF428 EIF1AX PSMA7 IRF8 MGST1 ANTXR2 PEA15 NDUFB5 PNPLA6 CD86 TRAF4 CD44 SPINT2 ILK MSRA NBPF15 PSMB10 STAT2 CLIC3 ATP5ME LILRA5 SPCS3 PPP3CA UBE2R2 FLOT1 TTC38 STOML2 PPA2 GLUL LEPROT ACTG1 DPEP2 PRKCH RIN3 ELOB RORA ESD XBP1 KLRG1 PLXNA4 CAPRIN1 CYBA TNFAIP8 GIMAP5 NOTCH4 ALKBH7 CD14 NDUFV2 RACK1 S100A11 SIGLEC10 ATXN10 CDKN1C OSTC C11orf21 HDAC3 HADHA NUDCD2 CNP MRPL3 UVRAG GCA ARID5A CIAO2A ISG15 CASP1 DCK ADGRG5 EIF2A RASGRP2 NUDT16 SND1 UBE2K PTCRA ZBED11 ARMC10 TLN1 H1-10 PABPN1 ATP5MF NDUFB7 COMMD3 LPGAT1 ZMYM2 EIF3K LRRC26 MAP1A TPM2 HCLS1 ERO1B CSF2RA CUX1 NDUFS8 PRKRA GSTP1 RBP7 RER1 SIVA1 KDM1B BIRC3 CXCR3 ANXA2R SPAG7 TFDP2 FGFBP2 HMGN2 SP100 HDDC2 NDUFB6 FEZ2 NDUFA1 LARS1 MVP TCIRG1 TYMP TMEM167A FERMT3 RAB10 PHB1 COPS3 SLC1A5 HSPA5 LAMTOR5 ELF1 MIIP RGS18 RHOC TSTD1 MAN1A1 PPP1R18 MGAT2 BTN3A2 NAA38 ICAM2 YWHAB CHST12 PDCL3 ALOX5AP NTAN1 BACH1 CRTAP EIF3D FAAP20 GCH1 HCST LSM10 CCNY ARPC4 COX7B CAP1 TIMM13 NIPSNAP2 CLEC10A PTPN2 CRBN STXBP2 ATP2A3 NCOA4 BSG DOK2 KRTCAP2 MRPS7 TMEM179B RAB31 SH2B3 ISG20 FAM110A C1QA RHEX RGCC TUBA1B ZNF467 NIN ERGIC2 PHB2 EFHD2 CHMP2B CNIH4 SRSF5 DPP7 STK38L VCAN SNF8 FAM120A CD40 C12orf75 PARP1 BTG2 COX5B TPM4 SLC44A2 PTPN1 ADGRG1 DNASE1L3 NDUFA11 KLRF1 SRSF2 CLPTM1 AHI1 CCL4 HK3 PIM1 PIP4K2A EPSTI1 IRAK3 NUCB1 TUBB6 RPN2 PTGER4 BLOC1S1 OFD1 ARHGAP15 IRF2BPL HLA-DRA PDIA6 CD300E CAPZA1 ACER3 BNIP3L LPXN NDUFA10 DAD1 CCDC69 AP2A1 SERBP1 LMAN1 KLRD1 TMBIM6 SP110 SUMF2 FLT3 LDLRAP1 OAZ1 MCOLN1 SEC14L1 PTAFR LAT2 MRPL52 GZMH HNRNPU TMT1A COX8A NME1 ALOX5 BCL7A MX2 NCF1 ENTPD1 CCT8 NUBP1 DHRS4L2 SDHB FOSB DNAJA1 SKIC3 SPG11 NDUFB1 PAG1 GRAMD1A VAMP5 DNAJB11 EIF3F RAB4B GLRX CAPZB RHOG CBFA2T3 PRPF8 SYNE1 PGD AHCY CLEC4C LEPROTL1 RASSF2 ARF5 KHDRBS1 CD151 ARHGAP9 IL2RG GTF2A2 JTB HIGD1A HSH2D FPR1 TNFRSF1B ARRDC1 SULT1A1 RTN3 ZNF703 CHMP2A N4BP2 DENND10 ISCU MEF2C NOP10 NEDD8 ENO1 NT5C PLP2 BRD4 ARRB2 PHPT1 HDAC9 TMEM8B RAB7A IL6ST MTIF3 TSEN34 REEP5 OTULINL SLC38A2 IGFLR1 SHTN1 MAP2K1 CRLF3 HACD4 NDUFV3 REL CX3CR1 EEF1E1 TCOF1 TMEM63A NACA GNL3 UBL7 TCF7 GNB2 CLN8 JAK1 KCNK17 PSIP1 TYK2 GTF3A PPP1R15A MIA3 SUPT4H1 VASP MAP3K11 CD58 CCR7 DUSP23 DUSP22 HEXB PHF14 COX7A2L STK17A ARHGAP17 ERGIC3 GZMA PPA1 ELOC IFI6 ADCY7 GRK3 TGFBR2 DCP2 HADHB EIF3L CD3E MTMR11 UCHL3 TAF1D DICER1 PDCD4 CXCR4 IFT57 COPB1 NDUFAB1 LITAF PTTG1IP SLC31A2 FKBP3 DOCK5 JUNB SLFN5 CRELD2 LRP1 DNAJC1 CKB CHD3 CMPK1 CD1C DDT TCEA1 CD7 PAK1 ABHD3 NCR3 CTSA STX10 CTNNA1 CMTM6 ARPC5L AZIN1 RCAN3 DEDD2 ATP2B1 NDFIP1 NADK CUEDC1 PLXNC1 TCEAL8 DYNLL1 ZSWIM7 TAX1BP3 SDR39U1 CSNK1E RUNX3 PPM1J RAB4A RRBP1 CDCA7L CRIP1 IL18RAP TCF4 CSF2RB HLA-DOB PRSS23 ALDH3B1 ISCA2 RTN4 CALHM6 S100A6 VPS13C BCL2A1 FAM133B LILRB2 SVIP CD48 NRROS STRBP LYRM4 RNPEP FKBP15 FCGR2B PTGDS MAP3K1 SELENOK FAABTP USO1 CDC42 PTGDR REXO2 C19orf38 KLF6 TRAF3IP3 PSAP SCN9A ATP6V0D1 HAUS4 EID1 RNF13 MRPL16 TMIGD2 ACSL3 COPE C1orf56 DSTN ILF2 RBBP4 SUCLG2 LBH TUT7 CHCHD10 NCOA3 PLAC8 GIMAP7 POLR2G WARS1 PLPP5 EIF3A MFSD1 SFT2D1 PSMB5 CCT2 PRPF40A TPM3 SCIMP ADISSP QDPR GAA FUOM CLTB BCKDK MARCKS EML4 RIPOR2 STOM BRD3 C5AR1 PARP14 GNAQ NFATC2IP PSMB9 GUK1 U2AF1L4 SRI CDC42SE2 PTPRCAP AKAP9 CSNK1A1 PILRA MAP3K8 A1BG LTAP1 BRK1 TMCO1 APOBR SEC61B ACAP1 CDYL GLO1 CD300A ARF1 MYC HDLBP AGPAT2 RIOK3 SLC39A10 EIF6 LRRFIP1 MZB1 H4C3 LAPTM5 AKR1C3 DGKZ PHACTR1 CD1D BNIP2 MAT2A NUFIP2 MX1 CMTM3 TNFRSF14 IQGAP1 MIDEAS NICOL1 ANKRD36 YIF1B OXR1 TBC1D4 SRSF6 C22orf39 SLC2A6 UBE2J1 MNDA MYL6 MAFB PARP8 RHOH LMAN2 FLT3LG IREB2 ANXA7 SYTL1 TIMM10 SNRPF ARHGAP27 HSD17B12 SKAP2 CLNS1A PIN1 SCAMP4 PSMB6 FIP1L1 SPON2 PIK3R1 SMIM26 ATP6V0E1 ATP5PB ATP13A2 KLRC1 NBEAL2 MAP2K6 LDHA SLC15A4 MRPS35 CD300LF IFITM2 RAP1GDS1 RILPL2 TMEM205 APOBEC3A MT2A TMEM156 RNASET2 INPP4A LTB GPR65 HLA-DQA2 NUDT1 SLC11A1 PGK1 ANXA1 SPIB INTS10 MORF4L2 P4HB TERF2IP S100A4 MED13L PRDX3 SNRPG NELL2 HNRNPAB ITGAE CTSZ SDCBP APBA2 ITM2C EVI2A AKNA LEF1 HLA-F WSB1 LSP1 SNRPE CIMAP1B LILRA4 P2RY13 APIP RAB5C SKAP1 PBRM1 CD3D ID2 PSMD7 QRSL1 MLEC MRPL23 RREB1 ZNF385A MCL1 SREK1 CD55 TBCB SEC63 MMADHC TOP1 TMEM154 PPP1R2 RCSD1 MYADM NUP214 DR1 MANF TIPE2 STMN3 DNM2 OST4 INSIG1 CMC1 NANS TAPBP GNLY RELT SULF2 GAPT CD2 TIMP2 LY86 GNPTAB SMIM14 TCF7L2 PKIB SNAP23 MYL12A SENP6 UNC93B1 SKP1 PIK3AP1 FCER1A GRHPR TAGAP SNX2 SYTL3 MBD2 TXN EIF3I ST3GAL2 MKRN1 ARHGAP24 EMB CAMK1 TAGLN GZMM WDR1 LYSMD2 SOD1 SLC3A2 CD40LG GMFG FYN SAMD3 DBNL UBE2D1 CMTM7 EIF3E PYHIN1 SARAF SNX5 CNPPD1 IFI35 PTP4A2 MTPN CCT5 PAIP1 SLC25A3 CLTC GPX1 NDUFB3 EEF2 VPREB3 SMPD3 BCL11B MRPL12 RNF181 BLVRB CD79A CISD2 SELENOH MYOM2 DUSP5 DYNC1LI1 TRAPPC1 RHEB COX17 SLC16A3 CREG1 ITGA4 NAP1L4 HLA-DMB TBX21 NDUFS2 LDHB UBXN4 LTA4H SPECC1 ATP5MK AKIRIN2 NMT1 NDUFA13 CCDC50 LYST CHST2 ORAI3 CCDC12 MBP AEBP1 SMCO4 TPR BIN1 GRB2 CCNL1 NUCB2 STAT4 RPN1 SDHD PPT1 RAB11FIP1 SFPQ CCR2 FCER2 CXXC5 MSN IFT25 TMED3 GPR183 MCM5 CHMP5 FABP5 CREB3L2 SH3YL1 NUP42 MBD4 RBBP6 CCNG1 FCGR3A BLOC1S6 EIF4EBP1 GSTO1 JAK2 ALDH2 RTF2 PSENEN LAPTM4A FCRLA AAK1 AGTRAP NECAP2 FCRL2 CCT6A NUP62 UBE2F ZNF652 UBE2E1 SEC11C ATP5MC3 ELMO1 ABHD17A SLC43A2 IRF5 APOBEC3G PTPN4 TRADD GGCT U2AF1 CTSH ZFP36L2 PRCP CYSTM1 FLNB USP3 TLR7 PRF1 OXA1L ADAM15 ARL5A NFKBIZ FBP1 LGMN TRAT1 FKBP11 DUSP2 HLA-DPA1 SSNA1 KYNU S100A9 GUSB NDUFS3 LST1 CCS ATP6V0E2 NAAA RALB MGST2 NOP56 GPR171 VAMP8 LIPA SSH2 ELP2 CD160 TMEM14B BRI3 NFKB1 SAT1 NDRG2 MAL FBL MTDH AHR SDF2L1 KIF2A NGLY1 DECR1 ROGDI SAMSN1 ATP5MC1 CDKN2D PSMD9 VAV1 MOB1A MPG YME1L1 DDB1 ZFAND5 TRAF5 CHP1 LAT TSG101 MIF CD6 DRAP1 TMEM219 ATP5MG RBMX CCT3 RNF130 LAMTOR1 NOP58 FUT7 RBM3 RERE KLF4 VDAC3 CYRIB MTMR14 PCF11 CALR ARL6IP5 KIAA0930 MTCH2 YWHAH CDKN1B BEX3 GPCPD1 ATP5MJ TCEAL4 ETHE1 IL18 HSP90AB1 FOXP1 CSK BST1 CALHM2 SLU7 IRF4 TATDN3 SNX18 COX6C DUSP6 PARVG RTRAF KLF2 SELL MRPL33 TBC1D10C RBM26 IDH3G ITGAM POU2F2 THEMIS2 PAN3 PSMB8 MS4A6A RRAGC CDH23 CD8B FCER1G MT-ND4L YIF1A LCP1 CD3G CCDC88A GLIPR2 RUBCNL COLGALT1 WAS BUD23 LPP LY6E ATOX1 ERCC1 OPTN NCF2 ATP5F1C RUFY3 ATP6V1A AP2S1 DDIT4 SRP72 DRAM2 GMCL1 NDUFA2 S1PR5 CCDC47 NAGK HAGH AKR7A2 MEGF9 GRSF1 ANKRD10 DAZAP2 ANXA6 STAT6 PFKL KDM5A ITGAX HERPUD1 GYG1 TLK1 HGSNAT ATP6AP2 PLEK FCRL6 IRF1 H2AZ2 GTPBP6 SPN CDC42EP3 PCBP1 CD22 CLIC2 DMXL2 PPP1CB SLC35H1 TNFAIP3 SUSD1 GDI2 YBX1 GLIPR1 IGFBP7 MAP4K1 AK2 MILR1 ZNF106 PLEKHO1 C6orf62 HSD17B10 PLIN2 LGALS3 HLA-DPB1 IRF7 KLF10 MCOLN2 UQCRB VMP1 LILRB4 ABI3 RGS19 MTHFD2 RNF144B IL4R CNPY3 BAG6 ATP6AP1 CYBB CLDND1 SLC66A3 MLF2 TYROBP IFT20 SUMO3 SCFD1 TTC14 SEC31A TARBP1 PFDN2 MPEG1 SUMO2 EIF4A3 EMC7 ALG5 HMGA1 DNAJB1 JKAMP HINT2 LIMD2 ADK PBX2 SPTLC2 OS9 SERPINB6 ASAP1 ALCAM ANAPC5 LSM1 RTN1 DCPS AP2M1 CNBP M6PR SEC61G UBE2W COBLL1 CHLSN RDH14 CBX4 COMMD6 YPEL2 BTF3 TSPAN3 TTC39C PLXNB2 DDX21 HNRNPH1 TMEM123 AP3S1 MZT2A WASF2 WDR11 USP24 BCAP31 TIMM8B RNASE6 CD68 PDCD6IP CD74 CD82 SMIM30 LILRB3 TMEM141 S100A10 DNAJC3 MDM4 ARID1B RUNX2 PATL2 DDX17 MYDGF EMP3 EIF3H TACC1 CD93 NUMB FXYD5 PHEX DUSP1 HAVCR2 ETV6 TREX1 TRMT1 TBL1XR1 CSTA LTV1 COPZ1 ERP29 CD27 EIF3G DARS1 ZDHHC12 ADA2 CD36 PTGER2 YTHDF2 ODF2L CAPG POLR2I CYRIA KRT10 MS4A7 MLX MS4A4A CSTB RASSF4 BID UBE2L6 RRP7A TRAPPC12 TXNDC17 PID1 EIF4A1 UBE2D2 PON2 BANF1 PGLS MPST IFNAR1 ZEB2 AP1S2 CHCHD2 SDHAF3 GSN SINHCAF SERTAD2 MIS18BP1 SLAMF7 ACTR3 UQCR10 ORAI2 HNRNPA3 CYB5R3 PDLIM1 MTSS1 AHNAK MDH2 MYO9B CD1E TP53I13 ASIP EPB41 NCKAP1L C3AR1 ATP6V1G1 PYCARD TPST2 H2AZ1 PBXIP1 RGS10 CYSLTR1 GTF2I FLII ARPC2 PLSCR1 PPM1K IQGAP2 ARHGAP4 PRKCB OLA1 CALM2 SERPINA1 GPX4 EVL LYPD2 IFITM1 MAD2L2 SERPINB1 PPP1R14B NDUFC1 CD99 CCDC66 KIF5B NASP SMARCB1 IAH1 MCTS1 NDUFA12 PLIN3 RAB32 CD69 GHITM SLC7A7 VSIR FAM162A CD2AP DDAH2 LUC7L3 FCGRT SHKBP1 CFP PFKFB2 LRRK2 CST7 NBPF10 RBBP7 SELENOS BLOC1S2 TLE4 LY96 SYNCRIP CTSW CHMP4B MIB2 STING1 PLXDC2 TCL1A BZW2 LYN PTPN6 PTPN18 IDH3A CTNNBIP1 SMCHD1 OGFRL1 PSME2 FCHSD2 MIDN TMX1 HSD17B11 CNN2 ETFA EIF2AK4 STX7 CYB561A3 S100A8 FGR MYCL BCLAF1 TIMP1 NR3C1 P2RY14 CDK2AP2 RGS2 NFKBIA CTSL MRPL15 SNX17 SH3KBP1 ARL6IP6 TWF2 PARP10 TOR2A FIBP NKTR ETFB ERN1 AAMP RASSF1 TMEM208 H3-3A RSL1D1 CD33 HVCN1 SEC11A IFNGR2 CTBS CANX CD4 DPYSL2 PTGES3 PQBP1 COTL1 MYD88 SAP30BP BAX ARL6IP1 ZNG1A TNFRSF25 ATP5F1D PRDM2 FLNA BAZ1A TENT5A P2RX1 ARPC3 PPP2R5C ARRB1 CD63 TMEM50A SUSD3 DTNBP1 RAP1B RXRA TXNL4A PICALM POLR2J3 COX5A TRA2B ADA CCDC57 COX6A1 LPAR6 RNF213 SIT1 ATP5F1B KCTD5 C1QBP GABARAP ERP44 HK1 SLC30A5 TMEM243 IQSEC1 GZMK VPS35 BLVRA TUBB GNA15 CYTH4 MGAT1 FAM32A HCK CORO1A ADGRE2 HLA-DRB1 FGD2 CORO1B BAZ2B APMAP MICAL1 NAPRT TM9SF3 SUZ12 TRIM44 LMNA DUT CDC42SE1 LYZ ZDHHC17 CARD16 LAMTOR4 EHBP1L1 RSL24D1 VBP1 ASAH1 HNRNPD PCGF5 EIF4A2 SUN2 DDRGK1 STK10 ETS2 ST14 COMMD8 HSBP1 OCIAD2 NDUFS7 PTPMT1 ADPGK C18orf32 IL3RA SCAND1 IL17RA SERP1 GNAS HMGN3 HM13 TRIM22 S1PR4 PIK3IP1 ETS1 LILRA1 CBL EIF2S3 MS4A1 ARF6 SCARB2 ADD3 NPC1 BTG1 FES VCP PDLIM5 TNFRSF21 PPM1F PSME1 NRP1 TLE5 HINT1 SP140 SRSF3 TOMM20 PLCB2 HYOU1 PARK7 PSMB2 NDRG1 PLEKHJ1 CHPT1 PRMT1 ARMH1 STT3B PCM1 TXK APH1A NPM1 SKIC8 MDFIC BIN2 SRGN VEZF1 VMA21 SRPRA HMGB2 MFSD12 SIDT1 FCRL1 DOCK2 PKM SIDT2 ITGB2 STMN1 STX11 NDUFS4 LSM4 SLC2A1 PTEN RAN FOS HNRNPC CD164 RHOA IGLL5 RBX1 SMDT1 TMED9 NHERF1 TM9SF2 ZNF22 TUT4 JUND UQCRQ EIF3M CSF3R ARF4 ITPR2 SERINC3 ABCE1 ANKRD36C JAML SCAMP5 SGK1 MRPS33 GZMB NOP53 FYB1 SSR4 CHMP7 VDAC2 ZNF207 PPM1G IRF2BP2 MRPS21 PSMD4 GYPC DHX9 AOAH CARHSP1 TAF7 EEF1B2 MRPS15 UQCRC2 PABPC4 ZAP70 COX7C ST6GALNAC4 ARID5B KLF3 PPP1R14A ARF3 CAT TMED10 ABRACL PTPRE SLC20A1 MCUB EIF5 FAM89B PNISR PDS5A CD96 UBE2L3 SCAF11 PGAM1 RBM6 PRPF19 PSMA4 POLE4 ERH ELOVL5 RABGAP1L KLRB1 APPL1 CALCOCO2 SH3BGRL3 IER5 ARL6IP4 METTL9 ITGAL SMU1 NDUFB11 IMPDH1 PSMC4 SUCLG1 IL7R TASL WIPF1 AMPD2 ADAM8 TALDO1 ATP6V1F UPK3A MTHFS TOMM7 DAB2 SCT DNAJC10 CDC40 ADI1 JMJD1C FBXL5 GIMAP1 TUBA1A DERL3 CCDC186 GLRX5 KATNBL1 EEF1G MYBL2 HOOK3 CDC25B NOPCHAP1 MYO1F CNDP2 NUDT5 TNFSF13B GAK PTBP3 GAS6 SBDS SEMA4A SLC25A6 COX16 COMT GNAI3 VPS36 PPIB NINJ1 IGSF6 LAIR1 YBX3 APBB1IP PTRHD1 VDAC1 LRPAP1 SLC25A5 HEBP2 APRT ATP6V1B2 KDELR2 UBXN1 ABHD15 IMPDH2 SYPL1 HOPX SEC62 TMEM109 GPATCH11 DEGS1 SYNE2 POLD4 WDR83OS ARPC5 LMO4 STMP1 PAXX FCGR2A AKR1A1 MAP3K2 YPEL5 RUBCN TNFRSF1A FCN1 MBOAT7 LAP3 GPM6B TSPO JPT1 ST3GAL4 RAB24 HSP90B1 TCF25 SPCS1 TNFSF10 RNF5 TAF10 MPC1 DNAJC7 ST13 CHD9 HSPD1 TPMT PSMB1 DGKA PLEKHF2 POLK TMEM176B GNS KRAS GPAA1 ATG3 ACAP2 ADGRE1 YWHAE LPCAT2 SH3BP2 ERICH1 APLP2 RRAS SH2D1B DDX27 LILRA2 RASD1 CARD11 PSMB7 RASA4 HEXA CHCHD3 HLA-DMA ECHS1 SNX9 SUPT5H UQCRC1 EPHB1 SHD CD79B C11orf58 ITGB1 PTPRS BTK NEURL1 CTSS OSCAR SSR3 CALM3 SPI1 FCMR PSMB3 H2BC12 LGALS2 CDA ANXA4 EIF4B USF2 ATOSA ANKRD13D SUGT1 RAB34 CYC1 SCPEP1 DHRS7 NRDC SRP14 WDR74 ATP1B3 FGL2 MEF2A IFITM3 RNF11 NDUFS6 ARL4C SLC38A1 TMPO PRAM1 ZDHHC4 CLTA TPI1 NIPSNAP3A ZC3HAV1 ANXA5 TBXAS1 ANXA2 MFNG UFM1 GCC2 TTC3 ZFAT SEC61A1 TMEM14C NDUFC2 DYNC1I2 BCL11A DNAJC4 CD19 SLC8A1 AFF3 SRRM2 SRSF9 TMC6 NUP210 SAMHD1 FBXW5 GGNBP2 UGCG HNRNPA2B1 RNF149 ZYX ZFP36 FNBP4 IL10RB NEMF MSL3 PRMT2IP ZRANB2 SCO2 TMEM134 MAPKAPK2 FAM53C GAPDH HDAC2 ANKRD12 SERPINF1 IFNGR1 CPPED1 LSM3 MACROH2A1 CIB2 SWAP70 DAAM1 NARS1 ACAA1 CYB5R4 LETM1 LAIR2 ADAM28 NDUFA6 B4GALT1 ATP5PD CFAP119 GNG2 BRD2 MRPL57 ATP5PF COMMD9 OXNAD1 SH2D2A ZFP36L1 ACTN1 PLAAT3 PTMS CD8A CDC123 EIF4E2 LPCAT1 MARCKSL1 NHP2 SET OAZ2 UBB TMEM165 RCC2 MAP4K4 MATK LENG8 MOB3A PABPC1 PRELID1 ITCH STARD7 PPP1CA EAF2 IVD LILRB1 KCNK6 CCDC6 GRK6 TPPP3 VPS29 SGSM3 GIMAP4 NENF PRMT2 SH3BP1 TLR2 SYK CIRBP CAPN2 CCPG1 CD47 PILRB TSPAN14 C12orf57 HES4 ECHDC1 SCNM1 ROMO1 CFD TRAM1 GRK2 TLR10 LSM5 ATG101 RBIS PLEKHA2 NDUFS5 TM2D1 RAC2 BASP1 GORASP2 TAF15 RAC1 USP15 UBE2E3 TSC22D3 SPOCK2 NIPA2 TNNI2 ITK CSF1R LYPLA1 PACSIN1 HNRNPA1 NAGA CXCL16 ARID3A VEGFB SPCS2 TOP2B MAPKAPK3 SEC13 GIT2 NREP EVI2B FUS ANP32A VPS53 IFNAR2 ANAPC11 HMOX1 RBM39 PRDX5 SUB1 GABARAPL2 NUDT3

Column: ADVS-11-2308393-s001.xlsx-DE_significant-Differentially_Expressed_Genes_between_baseline_MDD_patients_and_healthy_controls
Genes (1527): GPAA1 MT-CYB FGFBP2 ZFAND5 ARHGDIB GRINA RAC2 EFHD2 BIRC2 PCM1 VSIR PPP3CC MED6 CARD16 TMSB4X POMP MDH1 SCP2 TMEM123 MNDA SH2D2A AIM2 C12orf75 ITPKB KCNN4 ATP6V0D1 PIM2 LTAP1 TGFBI TUBA1B UBN1 HMGB2 NBPF15 NUCLEOLIN HMOX2 UQCR10 CD7 SELENOK RPL17 RPS19 KLRB1 GOLGA4 ETS1 RPS2 MYL12B MGAT4A ATP1B3 MYH9 HBP1 PSMB7 TMEM160 RPL37 EIF1 ARID5A RPL10A MAP3K8 TMED2 TPR GBP1 CD93 PATL2 ATP5PF SH3BGRL BZW1 MIF HDDC2 WIPF1 ICAM3 C9orf78 RBM7 RPS7 MMP23B SMC4 LSM7 KLF2 BRI3 TOMM22 BCL6 GABARAPL1 TFDP2 CNOT1 RNF7 FHIT MYO1F HNRNPF COX16 CCDC12 CCNH SH3BGRL3 BLOC1S6 CALM3 JTB ARID3A ELOB ORAI1 SIRPB1 SLC4A10 SRP72 RPL13 BNIP2 IL4R ELF2 NDUFB11 RAB7A UBE2D2 HLA-DRB1 APBA2 GUCD1 ZNF428 RPS12 TYMP SLC25A3 CDKN1C UBE2J1 YWHAB DDX39A DAP3 RPS21 HAVCR2 KDM2A TAGLN2 PBXIP1 RAB31 CD63 CD5 PPP1R10 TGOLN2 HLA-F FCGR2A IDH2 S100A9 DERL1 ATF7IP ARF1 DCTN6 PCNP CAP1 PKM MACF1 RPL41 HSD17B11 KRAS GNAI2 PRSS23 PIP4K2A P2RX5 SAP18 HINT1 RBM17 GHITM NECAP2 CYTIP ACADVL CBLB GZMH NIPBL RBMX LGALS3 MFF PRDM1 EIF3E RORA LAMTOR5 SPEN HSPA5 RNF145 RPL11 GYPC QPCT EIF4G1 SYNRG GNS HNRNPC TRIM8 ZNF791 ATP6V1G1 SPCS3 GTF2H5 NGDN BTF3 HLA-DPB1 GBP5 FKBP1A H3-3A CD96 CES1 ERAP2 ANPEP LBH BACH1 EPC1 HMGN1 TSPYL1 AKAP13 ZNF683 ERGIC1 GCC2 DYNLRB1 SF1 ODF2L CLTB FOSL2 DNAJB1 UBE2N CITED2 TMCO1 RNASE6 SS18L2 KLRF1 HSPA8 RHOA APOBEC3G ABRACL CCDC69 TMEM109 RPL15 S100A6 CNBP ABCB1 KARS1 PTBP1 TCF7 RHOH KLHL24 ERGIC3 SLA DDX17 AATF CTSD SRSF7 MS4A1 PSMD9 CD46 SLC31A2 GTF3C1 CFL1 MYL6 PPP4C CIRBP CELF2 ZBTB43 ANXA11 MAT2B NAMPT MEAF6 SCAND1 EIF3D TPM3 TLE4 TMEM59 RPS13 ARL4C EIF2A APLP2 RAB8A CHST12 INSIG1 TBCC IFT25 RPS11 S100A11 CMC1 AGTPBP1 CREM EVI2B BTG3 NOP53 RAB5C TNFSF10 PTMA TUBA1A SCPEP1 RPS28 FXYD5 CD48 LYZ CDK2AP2 FCRL6 RALGPS2 ZFP36 DIAPH1 ATP5MK MBNL1 NAA15 SDF4 PRDX5 RAB5IF CXCR3 PAK2 DDX21 ARPC1B PLSCR1 PLP2 CCT7 RPL18A NLRP3 STIM2 PSMC5 PYHIN1 ANXA2 NHERF1 RASA3 MT-ND3 PYCARD LYAR CDKN2D HEXIM1 AGTRAP MYL12A RPL35A FTH1 DENND2D CCL5 APOL6 NDUFA1 GZMK SNRNP200 ATP5MG IQGAP1 PLPP5 AQP3 CUX1 GLTP MATR3 SF3B2 NXT1 MIEN1 RBBP6 AKR1B1 MTLN HNRNPDL ID2 SDF2 SLC2A3 RASSF1 SRP14 SSR4 ITM2B CCL3 TSR2 BIN2 HLA-DQB1 DEDD2 NIBAN3 PPP1CC CD244 ACTR3 SURF4 CD83 CD27 PLAAT4 JMJD1C IRF3 ECH1 DDX5 SFPQ ARL4A RNF130 SMDT1 CST7 RPS9 LAPTM4A SDCBP RAB2A RPL37A FBXW7 PRMT2IP GABARAP EMC10 RPLP0 CHI3L2 RPL21 LGALS9 A1BG YTHDC1 NFE2L2 GPRIN3 RPL31 TENT5A GPR65 SERTAD2 H3-3B ADAM8 MYC SF3B6 YWHAQ PNRC1 PTGES3 PRNP ROCK1 BLOC1S1 RHOC DAZAP2 YPEL5 FAM32A GZMM RPL23 CYBRD1 NDUFB2 PPP2CA TAF7 SAT1 PPIA EVL NSA2 DDX39B HNRNPL CBX1 SNN BSG COPS2 ITGB1 ARFGAP2 FYB1 XRCC6 APMAP ARID5B ANKRD36 PLEK SELL RPS18 BTG1 DYNC1I2 ADGRG1 SERP1 TSPO MAF1 DCTN3 ARPC5L RPS25 GTF2B GNAS HNRNPA0 MIB2 VAMP2 MATK LAIR2 C12orf57 RBX1 TLE5 HLA-C PPIF CARHSP1 NOC2L AP3S1 UFC1 C14orf119 YBEY WHAMM RPS4X NCF4 B2M ATF4 ADPGK SRSF11 BLOC1S2 SH2D1A CDKN1A WDR1 FKBP8 UGP2 TPI1 RBP7 RPL10 RPL34 SOD2 TGFB1 BHLHE40 RACK1 UVRAG CDC50A LDHB BCAS2 SIAH2 SIRPG HNRNPU CHMP7 SPATS2 ZC3H11A TOB1 NR4A2 RFLNB CXCR5 MDH2 TOX4 PHACTR2 PRMT2 HIGD2A MRPL54 COTL1 LAT ENO1 EIF1AX VAMP3 EIF6 TIMM10 PDE4D SLFN5 EML4 ADAR RPS27A GRK2 EIF5 COX7C HSH2D RPL36A NFKBIA LYN NSD3 ABT1 PLAC8 SLC25A39 EEF1D MLX CAPNS1 ATP5F1B GTF3A METRNL TSC22D3 RAN KDELR2 PCGF5 KLRC2 LASP1 MYBL1 SRSF3 SIRAL2 TLE3 CYB561A3 CANX G6PD VPS26B HMGN3 HEXA OSTF1 MT-ATP6 RPL5 ITGA4 SERF2 FOS TMEM248 SIRT7 TIPE2 CD247 HLA-DMA DPP4 MOAP1 TBCB RPS6KA1 RBM3 ARHGDIA GNG5 TRIAP1 HNRNPA1 CALHM6 PTPRCAP PTPN4 MLF2 ALOX5AP YME1L1 TERF2IP SNX2 CAPZA2 GPSM3 HLA-DPA1 KLRG1 FBL DNAJB9 P4HB HES4 GLS RPS15A HLA-DMB AZIN1 EMP3 ZAP70 BCL2 RNASE2 ITGAM RPS23 ARRDC2 EIF1AY COXFA4 ZBTB7A BCL7A MRPL14 SF3A2 NXF1 PTPRC ITGB1BP1 GIMAP4 ZNF331 NCF1 COQ10B ARPC4 F13A1 HNRNPUL1 RPL19 ARHGEF40 CD79A TAGAP TREM1 NINJ1 ODC1 RPS8 UBALD2 PDE4B ASAH1 CLEC2D STX7 USP34 DUT PXN UFD1 DUSP1 FCGR3A BIN1 ENSA DOCK2 HLA-DRB5 ATP6V1F MAF LLPH S100A12 EVI2A EGR1 ANXA6 IRAK3 TSTD1 TRAM1 POLR2L PTP4A1 RPS4Y1 SDF2L1 PPP1R2 ANXA5 EID1 SPCS2 VCAN ARL6IP4 BUD31 ALDOA YBX1 DENR NUFIP2 PPP1CA SDHA ASH1L PRF1 VDAC1 PRKACA MTO1 CHPT1 GPCPD1 DBI HIF1A IFI27L2 TESC RNF167 MT-ND4L GGA1 ATG2A FMNL1 PIN4 ARL6IP5 CUTA PUF60 ANXA1 MPC2 EMC6 JARID2 TRMT112 ZC3H13 RGS1 SMCHD1 GOLGA7 GLUD1 BRD2 MT-ND6 SMPDL3A TIMP1 UQCRB NFKBIB HLA-A EEF2 PIK3IP1 ARGLU1 RPS6 PSAP APBB1IP RPF1 NAPA TMEM176A SREK1 MRPS31 RPLP2 SMC5 ARF6 N4BP2L2 TKT PHF5A PRRC2C STK17A DENND10 COX5B H2AZ2 EIF3I FAU NCR3 PSMB1 CLIP1 CWC25 RPS16 RIPOR2 AKR1C3 ID3 NFKBIZ BTN3A2 PTPN18 CIB1 MT-ND1 ACTG1 BUB3 TSPYL2 MRPL22 BEX4 DAXX MBP ARL8A MAP7D1 AIMP1 CD99 CEBPB NDUFV1 PHTF2 TPT1 SLC25A5 TAF1D PSMD7 IL12RB1 TOMM20 ZNF394 PDIA3 GIMAP5 TXN TACC1 VASP PARK7 HLA-B S100A4 CKAP4 P2RX1 RPL27A G3BP2 CALM2 EIF3L RBM4 NACA PFDN4 STAT3 FUNDC2 PSMB6 TCOF1 EEF1G PTPN7 GZMB POLR2A YIPF4 DNTTIP2 CTDNEP1 TUFM CMTM3 TBC1D10C UBE2E3 ATM GLO1 DSTN BCLAF1 MEGF9 COX6C SON CLEC2B IFI6 PLAUR BAZ2A RPL30 PNPT1 RAB32 PIGT TIGIT BLVRB CAMLG PSMA4 SCIMP PTGDS KIAA1143 CLK1 PHACTR1 NDUFB7 OST4 ZNF101 HCST LSM5 HLA-DRA ZNF638 LRP10 RBM39 RPL35 TIMM9 ABHD2 KMT2E LTA4H AHNAK ATP5ME COL6A2 CST3 RPSA2 SARAF ID1 POLR2J3 RPL24 PIK3CG POLR2G MIS18BP1 CAPZA1 CYCS IRF4 LGALS2 IAH1 TMBIM6 EIF4A3 DDIT4 MT-ND5 PAIP2 NCF2 RBL2 CD79B COX7A2 ALG13 CCNL1 CYBA CD37 RPS3 LTB ATP6V1H GON4L HSP90AB1 MRPL10 KLF6 GPX1 FOXP1 MFNG BCL7B PITPNC1 ZFP36L2 RPS10 PIM1 CPSF6 TMEM170B VPS13C AKAP9 LCP1 RPL38 NDUFA12 MARCKS TMEM9B IRF2BP2 YWHAZ ABHD17A IFI30 MAPK1IP1L RPL9 CCR7 SSBP1 TRA2B PGK1 VSTM1 FTL EMB RPS29 TCF25 XRCC5 TMA7 ZBTB16 RGS19 CHCHD2 SLC15A3 STAT4 U2AF1 N4BP2L1 RPL29 LCK PTGER4 RNF125 NPM1 FURIN AMD1 CCDC186 RPS17 ATRX EMC7 CCNG1 SBDS SLC38A2 DNAJC2 PILRB CASP1 CTSS ERP29 HSPA9 RSRP1 RPL36AL ATP5PO RPL22L1 SNRPD2 SUN2 GSTK1 ARPC3 SYNE2 BUD23 RNMT RPL3 IL2RG CHMP1B DAAM1 CHMP3 MARCKSL1 PRELID3B SLA2 NEMF PSMA5 TNFRSF1B JUNB CAPZB CAPN1 CCNDBP1 RPL36 CSF1R VIM TUT4 CCNI ITGAE EBP ATP6V0E1 ILF2 SF3B5 PLGRKT UBC RPS19BP1 XBP1 SMS LST1 TMSB10 CYTH4 ANAPC16 CTSW UQCRQ WSB1 ISCA1 MKNK2 SYNGR1 RBM25 STXBP2 GUK1 DYNLT1 SASH3 IL2RB RPS15 ITGB2 IFITM1 AP2M1 AOAH RPL27 SLC71A1 RPS27 SRRT CHD1 UQCRC2 BCAP31 CD302 PPP1R15A RPL7 PLK3 BRK1 TALDO1 SEC11C EIF1B ATP2B1 ATP5MC3 TOMM7 VDAC2 TNFAIP3 CD69 FCER2 UBE2I TMEM243 XRN1 SCNM1 HNRNPA3 PRELID1 BAG1 UCP2 CORO1C PIN1 MAFF RPL23A RPS20 RAB1A ALKBH5 M6PR CYFIP2 ALDH2 NKTR ARID4B B4GALT3 CCDC59 PET100 H1-10 PER1 TYROBP RHBDD2 CLMB DENND3 FYN PSMF1 COMMD6 MVD ARHGAP25 IDS FOXN3 ETF1 DHX9 CD4 TSC22D4 LAMTOR1 MT-ND2 UBE2F FLT3LG USP3 TXNIP CTSA ARLN PSMC3 CMPK1 UBB RPLP1 AUP1 SRSF5 MED13L ARPC5 MYADM RELT CLK4 TSPAN13 CD55 TUBB4B MED10 PSME1 RGCC NR1D2 TTYH2 HAUS3 PHIP RAMAC ATP1A1 TRMT10C ERN1 DBP SNRPB SLC75A1 NMI PKIG STUB1 RAB18 VPREB3 UQCRC1 CARD19 CD52 COX4I1 TMED9 SLC3A2 RAD23B EIF4E2 LSP1 MRPS18C PDK1 RBM8A VAMP8 SPON2 S100A10 ARHGAP9 H4C3 ACTR1B MRFAP1 ATP5F1E ARPC2 HSPB1 CSGALNACT2 LAMP1 PPP2R5C POLR1D SORL1 EIF4H UQCRFS1 ACP1 TMEM156 UTS2 HNRNPA2B1 NIN GSN SPOCK2 CD3D QKI OSER1 MRPS30 GMFG PYURF KPNB1 JUND CTSZ RBM23 VPS37B CKB LDHA ANKRD36C TRAF3IP3 CLIC1 NKG7 RNASET2 CXCR4 SLC25A6 IDI1 DDOST IER5 TCL1A DPM1 RPL13A BCL2A1 TMEM176B HP1BP3 PMAIP1 CEP350 KLF4 TC2N SOD1 SRP9 RPL22 CPEB4 COMMD2 TPD52 NAP1L1 PSMA7 LILRA3 MTFP1 OAZ1 GRB2 SPG21 SLU7 NDUFC2 PCBP1 PMF1 DPYSL2 SH3BP2 TIMP2 RAB11FIP1 RAC1 CTSH EIF4B HMGB1 EIF4G2 CD2 DDX6 EIF2S3 RETN RPL7A EBPL DYNLL1 RBM26 HSP90AA1 TTC38 CLIC3 LEPROTL1 RPS26 NBPF10 RPSA OPTN RSL24D1 TSHZ2 RPN2 STRAP WDR83OS VAPA FAM177A1 IRF1 RPL26 COPS6 DERL2 SPTAN1 CHST11 RASSF2 RPL18 PGAM1 LAPTM5 MAP2K3 NELFE SUMO1 THEMIS2 CSTA IL7R PSMB10 DUSP2 COX8A TOMM5 SERPINB1 RPS5 TNIP1 SUMO3 SEC62 RASSF5 IFITM2 MYCBP2 COPE JUN CMTM6 GADD45B HMGN2 CLEC12A SAR1A KRR1 ARL2BP PSMB8 AKIRIN2 IER2 DOK2 NDUFA6 STK17B CD300E G0S2 FCRLA PFDN5 RNF139 PSME2 MSN RPS3A CCNK GADD45GIP1 JPT1 MT-CO1 RPL39 PLIN3 MYO1G PRP4K PRKCSH RNPS1 RNF181 MRPL33 PTPN6 REL EIF3G PPDPF KLRD1 RPL12 CEP85L PRR13 C1orf56 PLBD1 MEF2C PSMC1 ANKRD12 ACP5 CD320 XCL2 IGLL5 DRAP1 SZRD1 POU2F2 NPC2 MT-CO3 VPS51 CASP4 IFI16 FCRL1 GSDMD ITM2A UBE2D3 RPL6 BTG2 PSMB9 SKP1 SGK1 NUCB1 ZC3H12A CNN2 EIF3K IFITM3 PRKDC CD74 GTPBP6 PHF1 S1PR5 UBA52 FGR RASAL3 HLA-E SELENOT MKRN1 NASP PIK3R1 KRT10 CAPN2 COX6A1 ATF7IP2 H2AC20 PRKCB LY6E CHD2 ANKRD11 HERPUD1 TUBB TENT5C ITGB7 CRIP1 BCL11B CTNNB1 FLNA BIRC3 HCAR3 TTC39C DNAJA1 LSM3 PPIB CALR DDX3X CD3E R3HDM2 DEGS1 H1-4 RHOG SFT2D1 SYTL2 GIMAP7 PABPC4 H1-3 TAOK3 GIMAP1 LGALS1 AHR COMMD7 RILPL2 CSDE1 EEF1A1 PHF3 DNAJB6 AAK1 LITAF DYNC1H1 TFAM CD53 TMED10 CHRAC1 NSMCE3 RPL28 IKZF1 SHFL AKAP8L RUNX3 CCND2 IL32 GSTP1 TOM1 DHRS7 SPCS1 CCND3 RAP1B PABPC1 SDHD EIF2S2 UBE2D1 SAMD9 ZEB2 RPS24 NDUFB10 RGS2 GDI2 CX3CR1 KLF10 SUMO2 HOPX FUS USP16 RBM38 RPL4 TOB2 PTP4A2 F2R RIC3 C1orf162 RIOK3 ATP6V0B IFRD1 SIRT2 GZMA ERH CD8B SULT1A1 LIMD2 SSBP4 MYOM2 DUSP6 S100A8 PFN1 BCL7C MLLT3 PHYKPL RPL32 RABAC1 NAA38 LILRA5 ATP6AP2 ATP5MF BST1 LYSMD2 MXD1 RRAS2 C5AR1 CDCA7L NR1H2 CYLD KLF3 TMEM258 METTL9 RPL8 LMAN2 CALM1 HPS1 LY9 RCAN3 TNFRSF25 SOCS3 ABHD14B BLK CEBPD CORO1A ZBTB1 ABI3 MT-CO2 RESF1 PIM3 MAPRE1 ACTB SNX3 SSR2 PRDX6 MYLIP ZBP1 MT-ND4 FKBP11 PRKAR1A PDIA6 C1QBP PLAAT3 GGNBP2 EIF4A1 MIDN FOSB PCSK7 RPS14 SIT1 EMC3 PTMS TAPBP NCBP2AS2 PSMD8 SYF2 RETREG2 SRGN BBLN ISG15 SLC25A37 WTAP KLRC1 CKLF JCHAIN LIPA WDR74 ATP5F1A TMEM107 RPL14 AK5 RNF138 LCP2 NUCB2 GNLY CD72 SNRPD1 USP22 CEMIP2 CCL4 HLA-DQA1 CDC40 SYAP1 YBX3 MCL1 MRPS6 SCO2 SEC61B EIF3F GAPDH TNFRSF13B CAPG OXA1L MT2A UPP1 APH1A ATP5MC2 RANBP1 MED30 AFF4 HNRNPK ILF3 RALY CD44 CDC42 MAP1LC3B EEF1B2 YTHDF2 EIF3H
